Paper: PMC9887834
Source: Rummagene, which extracts columns of genes from supplementary tables. Genes are given as human symbols even where the study used another organism, and not in the table's order.

Column: 40360_2023_648_MOESM1_ESM.docx-0-Gene
Caption: expression was calculated using the 2-△△Ct method. Primer sequences are listed in Supplementary Table **1**  Additional file 1: Supplementary Table 1. List of primers
Genes (13): MYD88 GAPDH TLR4 TLR1 IL6 TLR2 SOD1 TLR9 TLR5 BCL2 IRF3 TNF TLR6
